Paper: PMC9153090
Gene lists read by software from the paper's tables and supplementary files (Rummagene). Names were converted to human gene symbols, whatever the organism studied; row order is not kept.

Column: 12967_2022_3451_MOESM5_ESM.docx-1-Gene
Caption: by Wayen Biotechnologies (Shanghai, China). The 40 chemokines evaluated are shown in Additional file **5**  Additional file 5: Table S1. 40 chemokines included in the Bio-Plex Pro Human Chemokine Panel. Table S2. The primer sequences used for RT-qPCR detection. Table S3. Target sequences for siRNAs. Table S4. Clinical characteristics of patients with different CCL20 expression. Table S5. The interaction molecules of 12 chemokines downloaded from BioGRID database
Genes (11): CCL15, CCL2, CCL20, CCL24, CX3CL1, CXCL13, CXCL8, CXCL9, GAPDH, IL10, IL6

Column: 12967_2022_3451_MOESM5_ESM.docx-4-Chemokines
Genes (12): CCL15, CCL19, CCL20, CCL24, CX3CL1, CXCL13, CXCL8, CXCL9, IFNG, IL10, IL6, MIF

Column: 12967_2022_Article_3451.nxml--Unnamed_0
Caption: Univariate analysis suggested that 10 chemokines levels were significantly associated with PFS (CCL15, MIF, CCL**2**)  Univariate and multivariate Cox hazard analysis of risk factors for clinical outcomes of ALK + NSCLC patientsPFSCXCL9MIFIFNgammaCCL24IL6IL10CCL15CCL20CXCL13IL8OS
Genes (10): CCL15, CCL20, CCL24, CXCL13, CXCL8, CXCL9, IL10, IL6, MID1, MIF
